Paper: PMC8993844
Gene lists read by software from the paper's tables and supplementary files (Rummagene). Names were converted to human gene symbols, whatever the organism studied; row order is not kept.

Column: 42003_2022_3249_MOESM8_ESM.xlsx-Supplementary_Data_5-Supplementary_Data_5_-_hCRISPR_overlap_with_TFBS_positions_DNase_I_clusters_and_CpG_islands
Caption: with the genomic positions of the hCRISPRs. These analyses demonstrated that 4126 of the 12,**5**  Supplementary Data 5
Genes (340): AFF1 AGO1 AGO2 ARHGAP35 ARID1B ARID2 ARID3A ARNT ASH1L ASH2L ATF2 ATF3 ATF4 ATF7 ATM BACH1 BATF BCL11A BCL3 BCOR BHLHE40 BMI1 BRCA1 BRD4 BRD9 CBFA2T2 CBFA2T3 CBFB CBX1 CBX2 CBX3 CBX5 CBX8 CC2D1A CCAR2 CDC5L CEBPB CHAMP1 CHD1 CHD4 CHD7 CLOCK COPS2 CREB1 CREB3L1 CREBBP CREM CTBP1 CTCF CUX1 DACH1 DEAF1 DNMT1 DPF2 E2F1 E2F4 E2F6 E2F7 E2F8 E4F1 EBF1 EED EGR1 EHMT2 ELF1 ELF4 ELK1 EMSY EP300 EP400 ESR1 ESRRA ETS1 ETV4 ETV6 EWSR1 EZH2 FIP1L1 FOS FOSL1 FOSL2 FOXA1 FOXA2 FOXK2 FOXM1 FOXP1 FUS GABPA GABPB1 GATA1 GATA2 GATA3 GATA4 GATAD2A GATAD2B GMEB1 HCFC1 HDAC1 HDAC2 HDAC3 HDAC6 HES1 HMBOX1 HNF1A HNF4A HNF4G HNRNPH1 HNRNPK HNRNPL HNRNPLL HNRNPUL1 HSF1 IKZF1 IKZF2 IRF1 IRF2 IRF3 IRF4 IRF5 JUN JUNB JUND KAT2A KAT2B KAT8 KDM1A KDM4A KDM4B KDM5A KDM5B KLF16 KLF5 L3MBTL2 LCORL LEF1 MAFF MAFK MAX MBD2 MCM2 MCM3 MCM5 MCM7 MEF2A MEF2B MEF2C MEIS2 MGA MIER1 MITF MLLT1 MNT MTA1 MTA2 MTA3 MXI1 MYB MYBL2 MYC MYNN NANOG NBN NCOA1 NCOA2 NCOA3 NCOA4 NCOA6 NCOR1 NEUROD1 NFATC1 NFATC3 NFE2 NFE2L2 NFIB NFIC NFRKB NFXL1 NFYA NFYB NR0B1 NR2C1 NR2C2 NR2F1 NR2F2 NR2F6 NR3C1 NRF1 NSD2 NUFIP1 PAX5 PAX8 PBX3 PCBP1 PCBP2 PHB2 PHF20 PHF21A PHF8 PKNOX1 PLRG1 PML POLR2A POLR2G POU2F2 PRDM10 PRPF4 PTBP1 PYGO2 RAD21 RAD51 RB1 RBBP5 RBFOX2 RBM14 RBM15 RBM17 RBM22 RBM25 RBM34 RBM39 RCOR1 RELB REST RFX1 RFX5 RLF RNF2 RUNX1 RUNX3 RXRA SAFB SAFB2 SAP30 SETDB1 SIN3A SIN3B SIRT6 SIX4 SIX5 SKI SKIL SMAD1 SMAD2 SMAD5 SMARCA4 SMARCA5 SMARCB1 SMARCC2 SMARCE1 SMC3 SNRNP70 SOX13 SOX6 SP1 SPI1 SREBF1 SREBF2 SRF SRSF4 SRSF7 SRSF9 STAT1 STAT2 STAT3 STAT5A SUPT20H SUZ12 TAF1 TAF15 TAF7 TAF9B TAL1 TBL1XR1 TBP TBX21 TBX3 TCF12 TCF7 TCF7L2 TEAD4 TFAP4 THAP1 THRA TRIM22 TRIM24 TRIM28 TRIP13 U2AF1 U2AF2 UBTF USF1 USF2 WRNIP1 XRCC3 XRCC5 YY1 ZBED1 ZBTB1 ZBTB11 ZBTB2 ZBTB33 ZBTB40 ZBTB5 ZBTB7A ZBTB7B ZBTB8A ZEB1 ZEB2 ZFP91 ZFX ZHX1 ZHX2 ZKSCAN1 ZMIZ1 ZMYM3 ZNF143 ZNF184 ZNF207 ZNF217 ZNF24 ZNF263 ZNF274 ZNF280A ZNF282 ZNF316 ZNF318 ZNF384 ZNF407 ZNF444 ZNF507 ZNF512B ZNF574 ZNF579 ZNF592 ZNF639 ZNF687 ZNF8 ZNF830 ZSCAN29 ZZZ3

Column: 42003_2022_3249_MOESM14_ESM.xlsx-Overlap_U133_probes_-_Exact-Unnamed_8
Caption: or harbored fertility problems among others (Supplementary Fig. 4 and Supplementary Data 10 and **11**)  Supplementary Data 11
Genes (34): AGK BDP1 DIAPH1 DPY19L4 F5 FGFR2 GAA GTF2F1 HPX HRK KRTAP10-12 KRTAP9-8 LETM1 MDM2 MICALL2 MRPL23 MYO1G NAA60 NDUFS1 NHLRC3 NPIPA1 PENK PMP2 PRDX6 SCRG1 SLC38A10 SOX8 TSPAN6 ZNF19 ZNF224 ZNF557 ZNF559-ZNF177 ZNF783 ZNF837
